Paper: PMC8615477
Source: Rummagene, which extracts columns of genes from supplementary tables. Genes are given as human symbols even where the study used another organism, and not in the table's order.

Column: brainsci-11-01372.nxml--Gene; brainsci-11-01372.nxml--Identifier
Caption: at least one MDNC, and most genes were expressed in at least 6 MDNCs (**Table 2**)  Expression of 12 neuronal markers and 2 markers for monocytes in THP-1 monocytic cells, SH-SY5Y neuroblastoma cells and 17 MDNCsNRXN3SNAP25SV2AVAMP1SHANK2SNCASTX1ASPIRE1MAPTSHTN1GAP43GABRB3ITGAMCCR2
Genes (14): CCR2, GABRB3, GAP43, ITGAM, MAPT, NRXN3, SHANK2, SHTN1, SNAP25, SNCA, SPIRE1, STX1A, SV2A, VAMP1
